Source: Rummagene, which extracts columns of genes from supplementary tables. Genes are given as human symbols even where the study used another organism, and not in the table's order.

Genes (8): CXCL12 CXCL13 IL17A IL22 IL4 IL6 TNF TNFSF13B
Column: ijms-26-03197.nxml-Table_2-Cytokine

Paper: PMC11989070
